Gene lists read by software from the paper's tables and supplementary files (Rummagene). Names were converted to human gene symbols, whatever the organism studied; row order is not kept.

Genes (12): FXN, GAPDH, NTRK1, NTRK2, NTRK3, PAX6, POU4F1, POU5F1, RUNX1, RUNX3, SOX10, SOX2
Column: 41598_2020_64831_MOESM1_ESM.docx-0-Gene
Caption: 300 ng of total RNA was reverse transcribed using M-MLV Reverse Transcriptase (Thermo, Cat. 280250**1**)  Supplementary Tabe 1

Paper: PMC7210273
